Paper: PMC7133744
Source: Rummagene, which extracts columns of genes from supplementary tables. Genes are given as human symbols even where the study used another organism, and not in the table's order.

Column: supp_mcs.a004978_Supplemental_Table_1.docx-0-Gene
Caption: Supplemental Material
Genes (10): PDGFRA, VEGFB, VEGFA, RGS5, KDR, PDGFA, SSTR2, PDGFRB, PDGFB, FLT1
